Source: Rummagene, which extracts columns of genes from supplementary tables. Genes are given as human symbols even where the study used another organism, and not in the table's order.

Genes (45): ZCCHC10, BMERB1, HAUS5, CDC25C, VAMP1, FAM131C, POLD4, CDK19, KRTAP5-8, BGN, ING4, PIANP, HSD3B7, SLC5A10, PTMS, CPNE5, STX1B, CHMP1B, DIAPH2, LRRC75B, HSD3B2, LAD1, MAPT, KIR3DL1, TBC1D13, ZCCHC2, BRME1, SULT1A4, CACNG7, ANK1, GAL3ST4, SUMO1, WIPF3, FAIM2, EIF2A, WSB2, KCTD1, PRR32, BAK1, SLC33A2, TMA7, KCTD21, EME2, KCNIP1, CDC50A
Column: pone.0298802.s002.docx-0-Gene

Genes (10): DCN, SPARC, VCAN, TIMP1, FN1, MMP2, ITGA5, THBS2, ITGB3, ITGB1
Column: pone.0298802.s003.docx-1-Low_Flow

Paper: PMC10889904
